Source: Rummagene, which extracts columns of genes from supplementary tables. Genes are given as human symbols even where the study used another organism, and not in the table's order.

Genes (316): UBAP2L, RHOA, C3, ZNF544, SLC20A2, IFT172, SH2B1, EIF2AK2, FLVCR1, ATP10A, HDC, RASGRP1, TRIM8, SLC12A5, PIGU, GALNT2, NTM, SPRED2, RTEL1, NRM, UBE2L3, PPP1R10, GNB1, NFKB1, CXCR2, PSEN2, ZBTB7A, QDPR, IL6, CD40, SLC30A7, ARRB2, ITGAL, KCNQ1, ERBB2, GATA3, BCL6, RAC1, HLA-DMA, YWHAQ, BRD1, STAT5B, BRD2, GMPPB, PRR3, HLA-C, PCDHGA1, CYP19A1, SLC44A4, KRAS, CCM2, RET, LEMD2, APOA1, SETBP1, FURIN, RFT1, CKB, SIX5, SCO2, DNMT3A, ATP2A1, FUT2, NOTCH4, CDH3, ATF6B, BACH2, EFEMP2, TAPBP, ABCC1, TFR2, IRF6, MSRA, SLC22A5, UPF1, PRRT1, TSPO, NFKBIA, ZMIZ1, REST, PDGFB, KALRN, PRDM16, ATAD3A, CYLD, SERPINA6, ENTPD1, CP, TBCD, CLIP2, CPSF3, SERPINE1, NFKBIL1, JARID2, NDUFS1, CALN1, CACNA1S, ZNF423, MOV10, CSGALNACT1, ATG4C, ABO, PSMB9, DICER1, SLC7A5, GTF2H4, DMPK, RBM6, CRP, ACVR2A, TNXB, CCR6, CACNA1E, CTSK, PPP1R1B, MMP9, INSL6, TRIM27, PARK7, EGR2, TULP1, DHX38, EXOC2, CTLA4, AFF3, SMAD4, FANCA, PMPCA, AKT1, PLA2G2A, SMARCE1, HLA-DQB2, PRX, KCNQ5, C6orf15, NFASC, TNF, CIITA, SLC9A3, MSH5, KIF11, FCHO1, PSORS1C1, SOCS1, PRKCB, RERE, IRF1, ALG12, STAT3, SLC6A5, KLC1, CREM, FIBP, CCL2, IPO8, OPRL1, IRF5, TNFRSF1A, SLC1A2, HFE, TNFSF4, TUBB, SELP, ITPR3, CRY2, FKRP, RNF5, GALK1, KYNU, HLA-DOA, RORA, DOCK8, HSPA1A, AIF1, CARS2, BTNL2, MUC1, MICA, CLCNKB, RBCK1, NOTCH1, AANAT, STAT5A, LINGO1, TRPS1, COL11A2, TOP3A, ATXN2L, RIT1, KRT10, TNFRSF11B, SUFU, VHL, DLL1, TNFRSF8, TRRAP, FAAH, GNAT1, PRKG1, LPP, CDH1, DHCR24, PRKAG2, PSMB8, CDH23, TRIM26, CPT1A, SLC1A1, CAMK2A, PGAP3, TGIF1, CRX, COPB1, CMIP, INPP5E, JPH3, PLCG1, PBX2, DHODH, PLAU, UBTF, TRIM39, SLC6A19, HLA-DQA2, LTBP3, HLA-A, PCDHGA3, LYN, PDE4A, CSF3, TAP1, IL12RB1, IL12B, CSF2, GPX1, ZSCAN12, ESPN, ADK, MOG, MEFV, CAPN10, MAX, SMAD3, DOK7, DDR1, ARC, CAMK2G, PCDHGB2, HLA-DRA, MAT1A, PER3, FADS2, SLC38A3, TPO, HLA-G, NOD2, HLA-DPB1, PNKD, IRF3, INPP4A, HRH1, CFB, ZFP57, PSORS1C2, COL4A2, SELL, IGF1R, EIF2B5, PCDHGC4, IL1R2, MLXIPL, WDR81, CORO1A, HDLBP, GABBR1, FERMT1, HLA-DPA1, DDAH2, CLN3, IKZF1, STAC3, TAP2, TGFBR2, HINT1, ATXN1, CSNK2B, DVL3, ABCB10, WNT5A, CYP21A2, CDSN, EHMT2, HP, HLA-DOB, EDN3, TSHZ3, HSPG2, HSD17B3, HSPA1L, HLA-E, LIF, JAK2, FLOT1, SLC25A22, CISD2, HLA-DMB, CCL20, GCK, GNAS, RAI1, DBI, GIGYF1, FADS1, MICB, PAFAH1B1, EPHB4
Column: 41398_2025_3299_MOESM2_ESM.xlsx-Table_S1-Unnamed_1

Genes (138): PSORS1C2, AIF1, ABO, TMEM163, IRF1, CCL2, HLA-DQA1, COL12A1, TRIM39, CCHCR1, PXDN, HLA-A, RXRB, ZNF544, NRG3, TYK2, LPP, SMAD3, STON1-GTF2A1L, SYNGAP1, NOD2, CDH23, PNOC, EDN3, JAK2, TRPA1, SLC22A5, MSH5, PGAP3, CSF3, POLR2A, COL11A2, CYP2U1, SMARCE1, GPX1, HFE, S100B, IL6, CAMK2A, PNKD, CD86, HLA-DRB1, TCF19, TNXB, TRIM26, PRR3, ELFN1, UBE2L3, CHGB, DNMT3A, RYR1, POU5F1, HLA-DOA, NOTCH1, PLAU, HLA-DQB1, BICD2, CSF2, BRD2, HLA-DQA2, CDSN, PACS2, HLA-DMA, HLA-C, PITX1, TAP2, RTEL1, MAPRE1, HLA-E, FURIN, PRRT1, CSNK2B, CREM, BTNL2, ABCG2, NOTCH4, FADS1, CAMK2G, LEPR, DLD, TRPV4, BRWD1, ATXN2L, CACNA1I, STAT3, HLA-DPB1, HLA-G, ZAP70, IL12B, RNF5, ATP2A1, SLC25A15, HLA-DQB2, ITGB3, CMIP, PSORS1C1, TRIM8, HLA-DPA1, GRID1, FCGR3A, CCR6, ACTB, OPRL1, SBF1, SH2B1, PRKCB, MOG, GABBR1, CXCR2, HLA-B, ERBB2, FADS2, IRF5, CORO1A, MAP4K4, HLA-DRA, SLC44A4, CFB, HLA-DMB, GMPPB, MYT1L, MICB, BTBD16, ITGAL, STAT5B, LIPA, STAT5A, MICA, KCNQ2, ATAD3A, DDR1, CYP21A2, GRIN3B, LAMB1, AEBP1, SUFU, ZFP57, CACNA2D2
Column: 41398_2025_3299_MOESM2_ESM.xlsx-Table_S2-Unnamed_1

Genes (163): EPHB4, NFIA, MBD5, NFKB1, MARS1, ZFP57, ZFHX3, CLN3, ZBTB7A, PRKCB, SIX5, SLC20A2, IRF1, RPS6KB1, MBD6, C2, TPO, SMAD4, ORC4, COL11A2, NDUFS1, IL1R2, ATAD3A, STAT3, ITGA4, CTSK, ARRB2, ITIH4, IRF6, NELFE, GPX1, DAG1, IL6ST, DOCK7, EDN1, GCLC, COG4, B3GALT6, HLA-DOA, ERBB2, SHMT2, GIGYF1, KANSL3, PNKD, CXCR2, PLCG2, FHIT, MYRF, TFR2, NARS2, AGO2, QKI, KAT6B, TREX1, ABCC1, PLAU, VAV1, CHD2, ATG4C, PDCD1, RBCK1, IL2RA, TRIM39, TPH1, C6orf47, ARSG, MANBA, AKT1, GBA1, ALG12, NOS1AP, BACH2, FANCA, NAGLU, CBL, TAP1, DHX38, CCR3, KIF11, CISD2, RFT1, IPO8, ASXL1, CORO1A, FIS1, ACVR2A, BLTP1, TAB2, DDIT3, PVALB, FCHO1, PARK7, PEX13, PUS10, DHCR24, STAT6, COL7A1, OPRL1, CRAT, IL18R1, TYMP, BRD2, RRAS, UBTF, KIAA0753, UBE2L3, TRPS1, RAD50, CERKL, TNFAIP3, CDC42SE2, VRK1, SLC4A1, TNFSF4, QDPR, IGLL5, METTL27, DAGLA, RPS29, LAMB3, GPR153, PRX, CTSC, ATP2A1, RARA, FAR1, SOCS1, PLA2G4A, EIF2B4, PPP1CB, SLC22A5, RIT1, SATB1, TNFRSF1A, EZH2, PIGU, IMPDH2, AARS2, REL, STAT4, MGAT2, AANAT, PSMB9, IRF3, DNMT3A, TRAPPC10, DBI, NCF1, FIBP, STAT5B, ITGAL, TCF4, SH2B1, ZSCAN12, ALOX5AP, CTNNB1, PMPCA, DPM3, PTK2B, IL4, MOV10, MMP9, EDN3
Column: 41398_2025_3299_MOESM2_ESM.xlsx-Table_S3-Unnamed_1

Genes (73): CHRNB1, EFHC1, SBF1, GDPD3, ERBB2, RCL1, HLA-DQA2, TRIM8, NAGLU, ACVR2A, CORO1A, PLAU, HLA-DRB5, MAPK3, C6orf47, CEP19, RAB3GAP1, SQSTM1, SH2B1, IMPDH2, DDOST, LCAT, ACTB, PNMT, BICD2, BLTP1, DST, NFKBIL1, POLR2A, SUFU, COX5A, KIF11, GPX1, SLC22A5, IRF5, EIF3CL, CCR3, HNRNPH1, PEX13, MPI, ATAD3A, HLA-C, ITGAL, BCL2A1, JAK2, TRIM26, EIF3C, ABO, IRF1, NOS3, SOCS1, ID2, IL23R, STAT3, STAT5A, PGAP3, EDN3, HLA-DRB1, ZSCAN12, UBE2L3, ATP2A1, COASY, TSPO, HLA-DQB1, ASXL1, DNMT3A, GBA1, CLN3, MBD5, SMARCE1, TYMP, DTNBP1, ITGA4
Column: 41398_2025_3299_MOESM2_ESM.xlsx-Table_S4-Unnamed_1

Genes (30): HINT1, CXCL9, COL11A2, TNR, HP, FIS1, RPS10, DBI, AIF1, IL6R, IL12B, NQO1, PRKCB, ANGPT1, HYAL1, EIF4B, MST1, PARK7, HADH, QDPR, HSPA1A, FLRT3, MANBA, B3GALT6, CD274, ECM1, PDE4A, MAX, EPHB4, MAPK8
Column: 41398_2025_3299_MOESM2_ESM.xlsx-Table_S5-Unnamed_1

Genes (13): MAPK3, CD274, COL11A2, FCGR2A, IL12B, FCGR3A, RPS10, STAT3, MAPRE1, FCGR3B, LTA, MST1, DSG2
Column: 41398_2025_3299_MOESM2_ESM.xlsx-Table_S6-Unnamed_1

Paper: PMC11928517
